Paper: PMC8588704
Source: Rummagene, which extracts columns of genes from supplementary tables. Genes are given as human symbols even where the study used another organism, and not in the table's order.

Column: 41065_2021_206_MOESM1_ESM.docx-0-Gene
Caption: with mean value of the prediction scores as threshold. There were 69 DEGs (Table **S1**)  Additional file 1: Table S1. DEGs between high and low risk score sepsis samples
Genes (69): CEACAM8, CDC20, NCAPG, ZWINT, UBE2S, KIF4A, CEP55, PRUNE2, LTF, DSC2, ANLN, CCNB1, RRM2, OLFM4, RAB13, SQOR, CDKN3, FCER1G, TCN1, FABP5, GBA1, NEXN, PGLYRP1, DTL, SLC22A4, PLIN3, TOP2A, EXOSC4, CLEC5A, UHRF1, CA4, E2F8, SPC25, SHCBP1, RGL4, G0S2, MMP8, KIF20A, PADI4, ATP9A, KIF14, CD24, S100P, BPI, NUSAP1, HIP1, PRC1, CHIT1, FOXM1, GPI, MELK, GMNN, CKAP4, CTSL, TPX2, LCN2, RETN, CCNA2, KIF11, GGH, HSPA1A, GPR84, TYMS, CTSD, BUB1B, CENPW, GINS1, PKM, RGL1
